Paper: PMC6737535
Source: Rummagene, which extracts columns of genes from supplementary tables. Genes are given as human symbols even where the study used another organism, and not in the table's order.

Column: v1.xml-Table_2-CYP
Genes (17): CYP24A1, CYP2A6, CYP27A1, CYP1A2, CYP2B6, CYP2D6, CYP27B1, CYP4Z1, CYP7B1, CYP2C19, CYP1B1, CYP1A1, CYP19A1, CYP3A4, CYP2C8, CYP2E1, CYP2C9

Column: v1.xml-Table_3-CYP
Genes (7): CYP19A1, CYP2D6, CYP3A4, CYP11A1, CYP27B1, CYP26A1, CYP2E1
